Paper: PMC2733085
Gene lists read by software from the paper's tables and supplementary files (Rummagene). Names were converted to human gene symbols, whatever the organism studied; row order is not kept.

Column: grsb-2008-021.nxml--Name
Caption: with use of even smaller numbers of genes—only the first three in the list (**Table 2**)  Discriminant functional analysis summaryNDRG1NRIP1PCBP2CTK4PKN2FOXC1NFAT5
Genes (6): FOXC1 NDRG1 NFAT5 NRIP1 PCBP2 PKN2
